Paper: PMC12643271
Source: Rummagene, which extracts columns of genes from supplementary tables. Genes are given as human symbols even where the study used another organism, and not in the table's order.

Column: pone.0336502.s009.xlsx-S2_Table-S2_Table_AXL_and_MITF_signature_genes
Genes (100): GMNN, S100A4, NGFR, SH3BGRL3, NECTIN2, PFKFB4, FGFRL1, LCN2, CIB1, ESYT2, SESN2, ERO1A, TNFRSF12A, PEA15, SLC16A3, HPCAL1, AXL, TMSB10, UTS2, P4HA2, CTNNA1, MAP1B, FSTL3, S100A16, AIM2, SPHK1, RAB36, HAPLN3, CD82, GLRX2, ARHGEF2, CDKN1A, BRIP1, DBNDD2, GNB2, HRNR, MTHFD2, TRIML2, TRIM47, FN1, UBE2J1, STRA6, PHLDA2, SERPINE1, CFB, LOXL2, ENO2, MT2A, SPATA13, S100A10, TCN1, PPFIBP1, CD109, PMAIP1, COL6A1, TMT1B, SEC14L2, TUT7, UBE2C, PLAUR, GADD45A, RHOC, CHI3L1, GBE1, PDXK, CD52, SOD2, SLC16A6, PLEC, SLC22A4, TBC1D8, SDC4, CNRIP1, ZYX, CARD19, GLRX, IL18BP, LTBP2, COL6A2, SLC2A1, TENT5A, NNMT, TIMP1, TREM1, CXCL8, CADM1, FOSL1, UPP1, GPC1, ANGPTL4, RIN1, DRAP1, SLC25A37, CITED1, PPL, TMEM45A, IGFBP3, DDR1, TYMP, JMJD6

Column: pone.0336502.s009.xlsx-S2_Table-Unnamed_1
Genes (99): SCAMP3, CDK2, LZTS1, ASAH1, ROPN1, SLC19A2, DOCK10, SLC19A1, SLC45A2, AKR7A2, VPS35L, LIMA1, MLPH, SLC35B4, MITF, PLP1, RAP2B, PDE10A, ALDH7A1, PLK2, ELOVL2, ACSL3, GNPTAB, EIF3E, JUN, RELL1, SLC7A5, TMEM98, APOE, CD99, SNCA, SDCBP, TOB1, CYP27A1, MYO10, ATP6V1B2, EXOSC4, PIGS, CHL1, PIGY, PON2, BNC2, HPS5, CDH1, CNDP2, GLMP, TFAP2A, TM7SF3, TYR, STX7, SGK3, SUSD5, PIR, FDFT1, ADSL, PTPRZ1, SLC18A1, GRN, SLC25A5, MAGED1, FOSB, SORT1, CTSA, CPNE3, WDR91, CAPN3, ABCB5, MTMR2, SIRPA, GPNMB, IGSF11, RDH11, CTSK, GYG2, SLC24A5, STAM, C21orf91, CELF2, HACD3, RAB38, ERBB3, DNAJA4, KLF6, TNFRSF14, IGSF8, ERGIC3, IRF4, QPCT, OSTM1, ETV5, HPGD, GPR143, HMCN1, LOXL4, S100B, MYC, MLANA, PMEL, TBC1D7

Column: pone.0336502.s010.xlsx-S3_Table-Unnamed_1
Genes (484): CARD16, MTSS1, FBXL7, CHST9, RPL35, IFITM3, MARCKSL1, RPL22L1, CZIB, RPL19, RAB17, RPL36, TSPYL2, ARHGEF26, ARL17B, UTY, TMEM258, RPL10A, ZFHX4, CATSPERT, SAMHD1, GET3, YAP1, RFTN2, CDH19, SEPTIN9, NOX4, KIF26B, RO60, ACTR3B, CDK14, AKAP9, EYA4, ITPRID2, EGFL8, ZNRD2, PDE5A, PEX5L, WDR91, DNAI3, ABCA6, PPIA, POLR2L, CTNNA2, HIGD2A, FOCAD, ZNF536, RACK1, TMEM178B, HSPA1B, CRACD, NPL, RPL18, CERS4, PFN1, RPS5, GLI3, RHOB, SELENOM, XKR6, FRMD5, MOXD1, RPL7A, NBPF11, H2AC25, RPL21, PDXDC1, SHMT1, RPS6, SNTB1, FTH1, HSPB2, RPS16, DYNLL1, MLPH, EPB41L2, ZFP36, FAM178B, BDH1, CADPS, MDK, PRUNE2, RPS15A, ANK2, SLC66A2, NBPF12, EGLN3, TRPS1, UBB, RPL29, RPS3A, SPDYE3, KIRREL1, CRPPA, ATP5F1E, DOCK8, DMAC2L, ANTKMT, NIBAN2, FBXO32, MMP24, TRMT9B, HSPA1A, KLF4, SLC12A9, MRPS33, PALM2AKAP2, PTPN13, ANKUB1, SLC39A11, PLA1A, CADPS2, PRXL2A, SEPTIN11, NCKAP5, RORA, RPL26, ABCC2, RUNX1, RPS24, TDRD7, NHS, GNA14, RPS10, TBL1X, DGCR6L, HIVEP3, GLRX, MCAM, SMDT1, NDUFB2, SHC4, GADD45B, PYGL, SH3TC1, CCN1, PLEKHG1, NEDD4L, GRIK2, SUGCT, LUC7L2, ARHGAP18, SLC7A11, CPPED1, SNX25, DOCK4, MME, RPL32, ZSWIM5, PPP1R9A, AKAP12, EEF1G, NRG3, MAPK4, CELSR1, RPL6, RPL24, BACH2, PGAP1, RTTN, KLF12, CAVIN3, FAM174C, COA8, NUP42, INSR, POLR2I, CDH3, NCBP2AS2, CFAP410, PLSCR4, RPS12, EEF1A1, HECTD2, SLC37A3, RPL36AL, PTP4A1, RPLP1, RPL18A, C12orf57, ADCY2, ADAMTS17, RPL39, RBIS, PLEKHH1, OARD1, OVOL2, RPS23, PDE10A, RPS27A, SLC30A10, RPS29, OST4, ZNF608, RPL37, SPDYE2, LONRF1, CNTNAP3B, BBS5, RPL8, UQCRB, L3MBTL4, RPS28, LGALS1, ZNF439, FKBP2, RGS20, RASEF, GBE1, CMTM5, ST3GAL1, BTF3, IGSF11, SORBS1, TMEM163, BCL2, NAALADL2, KLF2, TLE5, SGK3, RALGPS1, PIP5K1B, FOSB, IL7, ECHDC2, CTXND1, ABCA10, SNED1, SLC39A4, STK32B, BANF1, APRT, NACA, MEGF10, APCDD1, HMGA2, MAK, SLC2A3, GALNT3, SH3BGRL3, PDK4, PRDX5, RPL13, CYP27A1, ADCY1, ABCA8, DAAM2, DNAJB1, NXN, DISP1, CA8, EPHA5, BAIAP2, NKD1, PLCB1, UBA52, TRAPPC1, CPEB3, SEPTIN10, ST6GALNAC3, KIAA1549L, IFI27L2, FARP2, JADE1, JUNB, HIGD1A, RPL30, PTPN1, SCML1, HSPA12A, FGD4, ALKBH7, ITGA10, FABP7, ANKS1A, ESRRG, BMPR2, MNMIP1, LMTK1, ATRNL1, COX5B, IL12RB2, WWP1, CRYAB, ANKRD30B, ATP5MG, DUSP1, CACHD1, CHCHD5, SHFL, MRPL40, NDUFAF3, GET1, PYCARD, GABRG3, RARB, CFL1, ARL4D, NCAM1, PLXNA2, RPL12, TMEM256, EIF1, CCND3, PCBD1, RAMAC, SEMA3C, RHOJ, PPDPF, LRP2BP, FUOM, ARHGAP31, TRPM3, PDZRN3, PFDN5, RUNX2, LGR4, CDH1, BMPR1B, ATF3, RPL35A, LSAMP, DENND10, IL16, MTLN, SF3B5, GSTP1, PRKCA, ATP8B1, SLC24A4, INPP4B, RBMS3, INPP5F, NPAS3, MT-ND4L, S100A11, RPS18, PXK, JUN, BIN3, HIPK2, S100A10, ITPR2, FKBP5, MAPK10, MET, WHRN, RPS15, SLC25A6, BNC2, PER1, SGSM2, ITPR1, INTS6L, RPL34, NFKBIA, HSPA2, NRXN3, KCNIP4, RPS13, PIEZO2, FOS, RPS19, C11orf96, RPL5, BOC, HSPB1, S100A1, ST8SIA1, RPS26, CIAO2A, RPL10, RPL27, RPL23A, RPS9, CXCL8, ELOVL2, USP54, STXBP5, ST6GALNAC2, GPR155, TMSB10, NAPEPLD, NPLOC4, PDLIM4, TPTE, DPP10, MICOS10, EIF5A, TPT1, RPS7, IQSEC1, AGAP1, DCLK1, C19orf53, CFAP161, CKMT2, PLAAT3, OTUD7B, RPL15, ENTPD1, SUFU, RPS25, DYNLRB1, SLCO3A1, RPL9, MICOS13, NDUFC2, TTN, KIF13B, RPL41, BCR, SERF2, RPLP0, IL1RAPL1, ZNF69, ARHGAP42, DOCK9, RPS14, RPL14, COL25A1, DIP2B, SEMA6D, GRIP1, DOCK5, RPS8, CFH, RPS4X, LRRC1, KCNQ5, SEC14L1, PLEKHA2, KCNMB2, NIBAN1, CDK2AP2, CIAO2B, LINGO2, CITED1, CERT1, RPS27, MOB3B, TRMT112, STRADB, PTRHD1, LHFPL3, SHTN1, MBOAT1, COLGALT2, ATP6V1F, USP32, SERTAD1, DLEU7, AMOTL1, NELL1, FAU, RPL28, RPS3, EYA1, COL22A1, APBA2, ACTB, ABCA5, PRELID2, IMMP2L, NKAIN3, XYLT1, PDZD2, ABCB5, MT-ATP8, GYG2, SEPTIN7, ABTB2, ZNF432, KCTD3, CMIP, ID2, OSBPL3, BCAS3, NBPF14, STOX2, GAREM1, TBX2, RNF157, BTG2
